Paper: PMC6280382
Source: Rummagene, which extracts columns of genes from supplementary tables. Genes are given as human symbols even where the study used another organism, and not in the table's order.

Column: 40425_2018_Article_458.nxml--Molecule
Genes (9): CD274, CD4, CD47, FAS, HLA-C, HLA-E, IDO1, TNFSF10, VEGFA
